Paper: PMC8583926
Source: Rummagene, which extracts columns of genes from supplementary tables. Genes are given as human symbols even where the study used another organism, and not in the table's order.

Column: ijms-22-11547.nxml--Antibody
Caption: Solution High pH, DAKO, Santa Clara, CA, United States. After incubation with primary antibodies (**Table 8**)  Details for immunohistochemical antibodies usedEGFRERBB2/HER2FGFR3ERαARMLH1PMS2MSH2MSH6PD-L1Nectin-4Trop-2
Genes (8): MSH2, PMS2, MLH1, EGFR, FGFR3, MSH6, CD274, AR
